Paper: PMC8166469
Source: Rummagene, which extracts columns of genes from supplementary tables. Genes are given as human symbols even where the study used another organism, and not in the table's order.

Column: BMRI2021-6057948.nxml--Gene_pair1
Caption: risk score = (CoefficientIRGP1 × ScoreIRGP1) + (CoefficientIRGP2 × ScoreIRGP2) + ⋯+CoefficientIRGP17 × ScoreIRGP17) (**Table 2**)  IRGP model information and the corresponding coefficientBST2STC2PTGS2ARG2IL17RBGRPINHBBIL7NR3C2PDGFCHNF4GTNFRSF11APRKCQLCK
Genes (16): ABCC4, APOD, ARG2, C5AR1, CCL4, CCR7, CD86, CXCL14, GNAI1, IL10RA, INHBB, RBP1, RBP7, RORC, STC2, TNFRSF11A

Column: BMRI2021-6057948.nxml--Gene_pair_2
Genes (14): ARG2, BST2, GRP, HNF4G, IL17RB, IL7, INHBB, LCK, NR3C2, PDGFC, PRKCQ, PTGS2, STC2, TNFRSF11A
